Paper: PMC5918460
Source: Rummagene, which extracts columns of genes from supplementary tables. Genes are given as human symbols even where the study used another organism, and not in the table's order.

Column: 12920_2018_352_MOESM10_ESM.xlsx-TableS8-Unnamed_0
Caption: descendants of a CGC gene in multiple tumor types (Fig. 3 and Additional File **10**)  Table S8. Common temporal orders in multiple tumor types. (XLSX 11 kb)
Genes (14): ZNF804A, SI, TP53, USH2A, ZFHX4, PKHD1L1, PIK3CA, KMT2D, KRAS, LRRC7, PAPPA2, RYR2, MUC5B, TTN

Column: 12920_2018_352_MOESM10_ESM.xlsx-TableS8-Unnamed_1
Caption: descendants of a CGC gene in multiple tumor types (Fig. 3 and Additional File **10**)  Table S8. Common temporal orders in multiple tumor types. (XLSX 11 kb)
Genes (39): DNAH11, PCDH15, PAPPA2, NAV3, CUBN, SI, PEG3, NBPF1, ZFHX4, PIK3CA, LRP1B, XIRP2, FMN2, RYR2, DMD, AHNAK2, SYNE1, ZNF804B, PKHD1L1, SPHKAP, CDH18, FAM135B, PCDH11X, CPS1, LRRC7, KMT2C, COL11A1, RYR3, SYNE2, FLG, USH2A, CDH10, CSMD3, MUC16, ADAMTS12, PDE4DIP, DNAH5, DNAH7, TTN

Column: 12920_2018_352_MOESM1_ESM.xlsx-TableS1-Unnamed_2
Caption: first examined genes with frequent mutations and their co-occurrence patterns using mutation profiles of **1**  Table S1. SCORE-CO for the pair of genes in each tumor type. (XLSX 696 kb)
Genes (296): CELSR3, HMCN1, CTNNB1, AFF2, CDH2, PDE3A, UNC5D, NLRP3, CDH9, NEB, NLGN1, RYR2, PKHD1L1, ASPM, BNC2, MYT1L, CENPF, FBXL7, XIRP2, TRPS1, AHNAK2, DNAH5, MUC4, ADAMTS16, GRM1, FAT1, BRINP3, MUC7, MUC16, TCHH, PTEN, MYCBP2, PTPRT, ADCY2, NFE2L2, LILRA2, OR5L2, TAF1L, SPATA31D1, NDST4, TSHZ3, HTR1A, OBSCN, SYNE2, CSMD2, CPS1, MAGI2, USH2A, CNTNAP5, SPATA31A6, MAGEC1, ALMS1, MUC5B, F8, FAM47A, ARID1A, PDZRN3, CDH12, FLG, ANK1, TEX15, FER1L6, APOB, MXRA5, COL5A2, LAMA2, NBEA, KALRN, ATAD5, AKAP9, ADCY8, MMRN1, FAT2, LRP2, PTPRZ1, ADGRL3, SVEP1, PCDH11X, CNTNAP2, ABCA10, OR2M5, ZFHX4, SAMD9, ADGRB3, DST, AKAP6, SDK1, TNR, ADGRL2, SLC8A1, RELN, SLITRK5, LRRC7, COL15A1, PCDH10, ALK, ATRNL1, PCDH17, RP1, CTNND2, ADAMTSL3, MYH1, LRRIQ1, ZEB2, HRNR, SPTA1, GRM7, TMEM132D, SCN3A, PKD1L1, MUC12, NOTCH4, LYST, PTPRD, FBXW7, RIMS2, DCHS2, OTOGL, PCLO, MYH7, MMP16, GRIK2, NALCN, PLEC, ZFPM2, FAT3, MYO3A, COL24A1, EYS, COL14A1, ITGA8, NLRP14, CHL1, NPAP1, TRIO, SEMA3D, LRP1B, LTBP1, BLTP1, CLCN1, SPEG, ABCA13, FREM2, MDGA2, TAF1, ZNF536, TTN, MYH2, DNAH8, RGS7, NCKAP5, NOS1, CSMD1, COL6A6, TYR, FLNC, PLXNA4, KDR, HGF, DNAH11, SMAD4, VPS13D, CPED1, LAMA1, RYR1, NACA, CD248, ASXL3, PCDH15, COL4A2, ABCB5, MDN1, PAPPA2, SI, DSCAM, INPP4B, ZNF521, TRIP11, PTPRC, SORCS3, ASTN1, ANKRD30A, SLC39A12, LPA, CDH7, CDH18, RP1L1, CFAP61, NRXN1, ADAMTS12, TPTE, ATM, MACF1, SCN2A, PIK3CA, ADGRV1, MROH2B, VPS13B, FSTL5, ZNF99, PEG3, UNC79, COL5A1, ANK3, DNAH9, FAM47C, TRPC4, DNAH2, KMT2A, TG, COL22A1, COL12A1, DMD, C8B, FAM135B, MUC17, EPHA5, CACNA1E, GPR158, THSD7B, ANO4, CRB1, TNN, HCN1, ZP4, CD163, MAP2, PCDHB8, PKHD1, KMT2C, PPP1R3A, NAV3, PDE1C, SETBP1, MYH8, PLCB1, COL11A1, DOCK2, VCAN, FAT4, FMN2, ZNF804A, AHNAK, HERC2, COL6A3, PDE4DIP, SPHKAP, TRPM1, PRDM9, HECW1, RGS22, CSMD3, CCDC178, OR4C46, CNTNAP4, NBPF1, SORCS1, ERICH3, PCDHGA2, INSRR, ZNF624, PDGFRA, BCLAF1, DNAH3, CHD4, MYH4, KCNB2, CDH10, PXDNL, POLQ, ANK2, SYNE1, NF1, NSD1, FBN2, ADGRG4, COL3A1, ZNF831, RYR3, SEMA5A, TIAM1, APC, GLI3, LRRC4C, PIK3R1, SCN11A, LRFN5, TENM1, MYO18B, FAM171B, DACH1, CTNNA2, WDFY3, FLG2, TP53, CUBN

Column: 12920_2018_352_MOESM4_ESM.xlsx-TableS3-Unnamed_2
Caption: in a given tumor type. SCORE-AN for the genes is provided in Additional file **4**  Table S3. SCORE-AN for genes observed in each tumor type. (XLSX 22 kb)
Genes (443): TTN, SPEG, REG3A, NOS1, ADAMTS18, CNTN3, MDGA2, FAT3, SATB2, ENOX1, ZNF208, TP53, CDH8, TRPA1, FBN2, FRYL, VPS13B, MUC5B, GARIN3, KCNB2, ZSWIM2, TAF1L, GTF3C1, MYH6, ZNF804A, RELN, SEMA5A, MYCBP2, DYNC2H1, ADAMTS12, MAP2, FCGBP, GALNT17, SPEF2, ABCB1, DISP3, COL22A1, ABCB5, TNR, LAMA1, BCLAF1, WDR49, MUC16, CNTNAP4, PCDHB8, MYH4, TRHDE, DCHS2, PCDHB10, ADGRB3, EPHA5, COL15A1, OR5F1, PDE1C, TSHZ2, ZFHX4, NCKAP5, SLC14A2, LRP2, ANKRD30A, COL6A3, ANK2, EPHA3, CNTN1, FREM2, MYH8, PTEN, PCDHA3, CLCA4, TACC2, KCNT2, COL3A1, CDH1, ADGRL3, RYR1, FAM135B, SLCO5A1, APC, NFE2L2, NOTCH1, LRFN5, RP1, TENM3, CDH23, SEZ6L, CSMD3, BRAF, MMP16, PXDNL, RGS22, PCDH10, SALL1, KEAP1, KPRP, OR2L8, PCDHGA6, PCDH15, NBAS, MAGI2, SYNE1, SLC8A3, VPS13D, RIMS2, CDH18, CD163, DGKB, HCN1, BOD1L1, ADAM23, TNN, CLCN1, KCNH8, BRINP3, KRAS, FSTL5, UNC79, SPATA31D1, PRDM9, EPHB1, BICC1, HMCN1, OR4M2, KIF2B, DNAH5, PIK3CG, SLITRK6, SLITRK1, KMT2C, THSD7A, BIRC6, ADGRV1, ZNF479, NLRP14, SCN1A, ADAMTS20, SPTA1, FAT2, DNAH9, FAM47C, ZNF831, MYO18B, SGIP1, TPTE, PROS1, SEMA6D, OR2M5, UNC80, FAM171B, TG, AFF2, MYO16, CDH2, CTNND2, NRG3, CTNNA2, LRRC4C, SAMD9, SORCS3, OR4C6, LRRC7, ERBB4, RYR3, INSRR, NCOR1, NTRK3, KCNU1, MUC17, NRCAM, COL14A1, GRIN2B, ADGRL4, LRP1B, CDH12, PCDHGA1, SELP, HRNR, SVEP1, ZNF536, HECW1, MUC4, LYST, LRP1, DCHS1, BLTP1, DGKI, ADAMTS5, DCAF12L1, FAM47B, DNAH3, ALK, ABCA13, DOCK2, NEXMIF, EGFR, TRPC4, SLC8A1, EYS, GRID1, OR5J2, ASPM, CTNNB1, SLC6A18, ITGA8, SI, PRKD1, KCNA4, PKD1L1, ADAMTS16, CCDC141, MYH7, LCT, USP29, TRRAP, XIRP2, DCC, MMRN1, PLXNA4, GRID2, WDFY3, KIF17, DZIP3, PAK5, TRPM6, ATM, MC5R, XYLT1, FLG2, SCN2A, PCDH11X, GPR158, COL4A2, APOB, DTNA, KALRN, PCDHGA3, FAT4, ST6GAL2, CFAP61, ZNF257, MASP1, NPFFR2, LRRIQ1, BRINP2, PLCB1, ANK1, SLITRK3, TMPRSS15, THBS2, NRXN1, KMT2D, TLR4, CRB1, MGAM, HIVEP2, FAM47A, COL12A1, LRRTM4, FOLH1, KDR, PLPPR4, SYNE2, ADCY2, SDK1, FLG, NBPF1, KIF21B, PCLO, LAMA2, CACNA1E, SLIT2, ST18, ARID2, FER1L6, NLRP4, ASXL3, NPAP1, PDZRN3, KIF4B, CNTN5, VCAN, TRPS1, SPHKAP, COL9A1, PCDH18, OBSCN, ABCA10, PAPPA2, DST, ITIH5, F13A1, OR5L2, PTPRT, CUBN, ZNF99, CTNNA3, DSCAM, ATP8A2, ABCA6, AHNAK, FRAS1, SLITRK4, ROBO2, HTR1A, CDH9, POLQ, PIK3CA, ADGRG4, NID2, PPP1R3A, ZNF804B, MED12, MYT1L, FRMPD1, SCN3A, DCDC1, CNGB3, ITGA4, MYPN, NELL1, CSMD1, ADGRL2, MED12L, ZNF676, OR5L1, MYH11, PRUNE2, COL11A1, PTPRD, SORCS1, PDE3A, DMD, OLFML2B, COL5A2, EPHA6, TCHH, POTEG, PKHD1, NALCN, CFH, ZEB2, NLGN1, DNAH7, PDGFRA, PDE4DIP, PTPRB, TRPV5, MYH13, BCAN, ATRNL1, ABCC8, FMN2, FAT1, CPED1, NDST4, GRIN2A, GFRAL, CDH10, PLCE1, LAMB4, TSHZ3, USH2A, COL5A1, SETBP1, HYDIN, TEX15, ASTN1, DACH1, NF1, GLI3, CNTNAP2, HDAC9, TBX22, NLRP3, MXRA5, ZFPM2, NEB, TAF1, DCAF12L2, SLC39A12, CHD5, SPATA31A6, UNC5D, PRKDC, CHD6, TIAM1, SRCAP, THSD7B, AKAP6, ACSM2A, MAGEC1, DNAH8, RYR2, ZP4, TYR, DNAH11, PEG3, BPTF, ERICH3, BCOR, ABCA12, PCDH17, CNTNAP5, ZNF521, FCRL5, MYH2, GRIK2, AMER1, HGF, UBR4, SLITRK2, HERC2, TMTC1, TENM1, ITGAX, TECTA, TDRD1, CD1E, PCDHA6, NAV3, CPS1, DCAF4L2, SNTG1, F5, TRIO, DPP6, RUNX1T1, ANKRD17, MROH2B, PTPRZ1, POLE, F8, OR10AG1, MYO7B, RP1L1, AHNAK2, ACTN2, COL24A1, PKHD1L1, RGS7, CSMD2, LTBP1, OR4A16, FSCB

Column: 12920_2018_352_MOESM3_ESM.xlsx-TableS2-Unnamed_2
Caption: We next performed analysis beyond the known cancer-related genes (Additional file **3**)  Table S2. Ordered pairs with statistical significance in each tumor type. (XLSX 61 kb)
Genes (274): KCNA4, RELN, SLC8A3, TENM3, GRID2, PDGFRA, KCNT2, CDH2, NPAP1, OLFML2B, DCHS2, MYO16, FCRL5, CDH9, ZNF831, DISP3, DST, RP1, HTR1A, KEAP1, KALRN, DPP6, HDAC9, CACNA1E, DGKB, MAP2, USH2A, MYT1L, THSD7A, TCHH, NF1, CLCA4, ADGRB3, KIF4B, COL3A1, PCDH15, HECW1, DZIP3, FER1L6, BRINP3, BPTF, BOD1L1, PEG3, SORCS1, CNTNAP2, LTBP1, FAT4, AHNAK2, COL15A1, NRXN1, NLGN1, CD1E, NLRP3, TRRAP, SAMD9, CNTNAP5, LAMA2, PKHD1L1, ATP8A2, TSHZ3, CSMD2, CDH12, SLITRK1, FAT3, DMD, ZNF99, GRIK2, SLITRK4, KRAS, ITGAX, PIK3CA, SLC39A12, DCHS1, ADGRV1, HMCN1, RP1L1, TRPC4, PTPRT, FAM171B, SLITRK6, WDR49, TACC2, SALL1, HCN1, ABCA13, COL22A1, MUC17, ENOX1, CSMD3, MDGA2, ROBO2, ADGRL2, HGF, CNGB3, ASPM, OR10AG1, TYR, MYO18B, ZP4, SLC8A1, CPED1, ERICH3, CPS1, PKD1L1, SLCO5A1, BIRC6, LRP1B, ASXL3, NOTCH1, THBS2, TEX15, APOB, ZFHX4, RYR3, TP53, OR5F1, ADAMTS20, PTEN, KDR, MYH13, GPR158, GRID1, NPFFR2, ITGA8, ABCA10, COL5A2, LAMA1, FAT1, USP29, ADAMTS12, PCDHGA3, SLIT2, MYH8, TNR, PLXNA4, CLCN1, FCGBP, ZNF804A, DCDC1, LRRC4C, CRB1, RYR2, SEZ6L, PDE3A, LRP1, LRRC7, PLCB1, NAV3, RGS7, ZNF804B, CUBN, EPHA3, SPTA1, PCDH17, SI, PRKD1, COL14A1, EGFR, LRP2, MASP1, ZNF208, SCN3A, ABCB1, SYNE1, CDH10, OBSCN, KMT2D, NLRP4, CNTN3, CFH, MYPN, PPP1R3A, SNTG1, ACTN2, SYNE2, TRPA1, CSMD1, TNN, FBN2, KIF21B, PAPPA2, PTPRD, DNAH7, UNC79, TRPS1, FSTL5, CTNND2, ST6GAL2, REG3A, GARIN3, NALCN, PKHD1, EPHB1, NEB, APC, MGAM, ZNF257, PCLO, SEMA6D, XIRP2, NFE2L2, NOS1, TIAM1, AHNAK, OR5L1, CDH8, BRAF, EPHA6, ABCA12, MUC5B, ZNF536, HERC2, MYH2, MROH2B, RYR1, KIF2B, SLITRK3, ZNF521, MMP16, RUNX1T1, NID2, F13A1, VCAN, PCDH10, ARID2, COL5A1, PTPRZ1, DCC, DNAH5, ADAMTS16, ANKRD30A, TRHDE, ZEB2, TRPV5, PCDHA3, LRRIQ1, CTNNA2, ITIH5, TG, TAF1L, SVEP1, FLG, COL11A1, INSRR, POLQ, MAGI2, DNAH3, MUC16, DGKI, NCOR1, DNAH8, NBAS, ADGRG4, FAM135B, TMTC1, CDH18, BCAN, KCNU1, ATRNL1, RIMS2, PLCE1, ASTN1, PRDM9, OR5J2, ABCB5, DNAH9, PXDNL, UNC5D, GFRAL, ANK2, COL12A1, TTN, SETBP1, DCAF4L2

Column: 12920_2018_352_MOESM3_ESM.xlsx-TableS2-Unnamed_3
Caption: We next performed analysis beyond the known cancer-related genes (Additional file **3**)  Table S2. Ordered pairs with statistical significance in each tumor type. (XLSX 61 kb)
Genes (367): UBR4, MED12, SNTG1, ATRNL1, TRPS1, NDST4, F8, DSCAM, COL6A3, TSHZ3, TECTA, KCNU1, WDFY3, CRB1, MYT1L, DACH1, CHD5, SPHKAP, DNAH7, ADAMTS12, THSD7A, UNC79, CDH9, SORCS3, ALK, POTEG, KPRP, DNAH8, COL11A1, GRIN2A, BRINP3, THBS2, ANKRD17, CACNA1E, LYST, MXRA5, CD163, NEXMIF, ADCY2, BLTP1, PKHD1L1, FLG, SDK1, RP1, TRIO, PRDM9, HERC2, DCAF12L1, ANK1, OBSCN, CTNNA3, KALRN, HIVEP2, KCNA4, TENM3, ZNF208, DMD, MAGEC1, SYNE2, CNTNAP2, MDGA2, PKD1L1, SGIP1, MYH11, SPTA1, FAM135B, FSCB, TPTE, NPAP1, BICC1, MGAM, OR5L2, KCNH8, XIRP2, SAMD9, ZNF536, SPEF2, MMP16, MED12L, MYH6, PTPRZ1, DNAH3, ADGRL3, EYS, LRRIQ1, DPP6, CPS1, FMN2, NAV3, MYO7B, DCDC1, CSMD3, PCDHB10, TG, PIK3CA, CDH10, ITGA8, ANKRD30A, EPHA5, KIF17, KIF4B, AFF2, HYDIN, ITGA4, LRFN5, DTNA, VPS13B, PTPRT, PLCE1, FBN2, RIMS2, GTF3C1, LAMA2, CPED1, SI, KMT2D, SLITRK6, ADGRL4, LCT, TNN, LAMA1, APC, CNTN1, TLR4, CCDC141, PCDHA6, ZNF99, F13A1, SLITRK4, OR4M2, PCDHB8, LRP1B, TP53, PLXNA4, DNAH11, CDH12, COL22A1, BOD1L1, SEZ6L, MYH8, NOS1, COL24A1, FSTL5, ACSM2A, CTNNB1, PCDHGA1, BCOR, GPR158, ZNF676, PCDH18, SCN2A, PXDNL, PCDH11X, TAF1L, SLITRK1, DYNC2H1, FAM47B, DNAH9, POLE, ABCA12, SCN3A, UNC5D, ITGAX, AHNAK, F5, ERICH3, RYR2, MC5R, PAPPA2, PDZRN3, OR4A16, SLIT2, MUC4, LRP1, MMRN1, SLC6A18, SRCAP, TRPM6, FAT3, LRRTM4, SEMA5A, TRPA1, NBAS, PAK5, NALCN, CDH23, ABCA13, MUC16, TDRD1, ADGRB3, LTBP1, PLCB1, PDE4DIP, HCN1, RGS7, KMT2C, SELP, HECW1, SPATA31A6, KIF2B, CDH18, FLG2, CTNNA2, CNTNAP4, KDR, FRAS1, BPTF, CUBN, FOLH1, USH2A, MYCBP2, BCLAF1, TMTC1, ABCB1, NELL1, PIK3CG, KCNT2, MROH2B, AKAP6, AMER1, XYLT1, MAP2, PTPRD, FREM2, TRPC4, UNC80, PRUNE2, TAF1, MUC5B, OR5L1, NRG3, PCLO, SATB2, PRKDC, GRIK2, RYR3, ZNF804A, TMPRSS15, FER1L6, FAM171B, NRXN1, MYO18B, VPS13D, RP1L1, MUC17, GRIN2B, ADAM23, KRAS, APOB, CDH1, ASPM, ZNF804B, RYR1, ZNF479, CFH, LRRC7, GALNT17, RELN, OR5F1, SVEP1, COL9A1, DOCK2, PROS1, NTRK3, SPEG, PCDH10, NLGN1, NEB, GRID2, ST18, PCDH17, SLITRK2, MYO16, SETBP1, SLC8A3, SCN1A, NRCAM, PTPRB, ZP4, CNTNAP5, TYR, CSMD2, PEG3, DCAF12L2, CDH8, FAT2, CSMD1, TNR, FAM47A, NLRP14, FAT4, PLPPR4, COL12A1, COL3A1, ABCA6, TRHDE, FAM47C, ZSWIM2, CNTN3, PDE1C, ZFHX4, FRYL, LRRC4C, TENM1, LRP2, COL14A1, OR2M5, THSD7B, SEMA6D, ADGRV1, ABCC8, SYNE1, ACTN2, ADAMTS5, LAMB4, ERBB4, KCNB2, NCKAP5, SLC14A2, HMCN1, ATM, CFAP61, TRRAP, DNAH5, SPATA31D1, NBPF1, ABCB5, RGS22, COL4A2, TBX22, OR4C6, SLC8A1, CNGB3, MYH7, TSHZ2, ANK2, ABCA10, HRNR, EPHB1, ZNF521, SORCS1, SLC39A12, ADGRG4, SALL1, TCHH, FAT1, BRINP2, VCAN, GLI3, FRMPD1, ADAMTS18, ASTN1, COL5A2, NLRP4, MYH4, CDH2, OR2L8, PKHD1, PCDH15, CNTN5, PCDHGA6, DST, AHNAK2, ZFPM2, CTNND2, CHD6, TTN
